Paper: PMC3282910
Source: Rummagene, which extracts columns of genes from supplementary tables. Genes are given as human symbols even where the study used another organism, and not in the table's order.

Column: 401_2011_Article_927.nxml--Case
Caption: females, 5 males, with an average age of 66.5 years (ranging from 47 to 8**2**)  Patients and tissue details of control patientsC1DeltoidC2C3C4C5Lumbar paraspinalC6C7C8C9C10
Genes (8): C12orf57, C3, C7, C6, C9, C2, C4A, C5
